Gene lists read by software from the paper's tables and supplementary files (Rummagene). Names were converted to human gene symbols, whatever the organism studied; row order is not kept.

Genes (23): ABCB11, CD80, CHRNA2, COLGALT2, DDX43, FAM47E, GLI2, HLF, KLRF1, LRP2, MAP7D2, MDFI, MMP15, NPTX1, PODXL2, PREX2, SCN2A, SGCD, SH3RF3, TDRD9, THSD7A, TWIST1, VSIG1
Column: 41598_2021_3010_MOESM1_ESM.docx-4-ENSEMBL_ID
Caption: We initially characterized ITD-AR (mutant/total FLT3) and ITD lengths from **1**  Supplementary Information

Genes (24): ABCB11, CD80, CHRNA2, COLGALT2, DDX43, FAM47E, GLI2, HLF, KLRF1, LRP2, MAP7D2, MDFI, MMP15, NPTX1, PODXL2, PREX2, S1PR3, SCN2A, SGCD, SH3RF3, TDRD9, THSD7A, TWIST1, VSIG1
Column: 41598_2021_3010_MOESM1_ESM.docx-4-Gene
Caption: We initially characterized ITD-AR (mutant/total FLT3) and ITD lengths from **1**  Supplementary Information

Paper: PMC8651734
